Paper: PMC12646505
Gene lists read by software from the paper's tables and supplementary files (Rummagene). Names were converted to human gene symbols, whatever the organism studied; row order is not kept.

Column: v1.xml-Table_4-Unnamed_0
Genes (8): C12orf57 C2 C3 C4A C5 C6 C7 C9
